Paper: PMC12771880
Source: Rummagene, which extracts columns of genes from supplementary tables. Genes are given as human symbols even where the study used another organism, and not in the table's order.

Column: 12913_2025_13288_MOESM5_ESM.pdf-8-A3
Genes (29): F9 C7 C12orf57 USE1 MSH5 BAG6 ARHGEF15 F2 F8 ACKR2 CLIC1 DIO2 F3 GPANK1 CENPX C3 PRB3 F5 C6orf47 C9 PLEKHM1 F7 ATP5PF C5 C4A MAB21L3 C6 C2 UBA7
